Gene lists read by software from the paper's tables and supplementary files (Rummagene). Names were converted to human gene symbols, whatever the organism studied; row order is not kept.

Genes (8): CD274 HAVCR2 IL12A IL12B PDCD1 TCF7 TNFRSF9 TNFSF9
Column: NIHMS2110668-supplement-MMC1.pdf-0-Unnamed_2; NIHMS2110668-supplement-MMC1.pdf-0-Human

Paper: PMC12500232
